Paper: PMC9831945
Gene lists read by software from the paper's tables and supplementary files (Rummagene). Names were converted to human gene symbols, whatever the organism studied; row order is not kept.

Column: mmc2.xlsx-RT-qPCR_Primers-Supplementary_Table_S3_Primers_and_probes_used_for_RT-qPCR
Caption: Supplementary material(xlsx)
Genes (9): CLDN1 COL4A5 GAPDH PLA2R1 RPL14 RPL4 RPL9 RPS7 SYNPO
